Gene lists read by software from the paper's tables and supplementary files (Rummagene). Names were converted to human gene symbols, whatever the organism studied; row order is not kept.

Genes (22): ATIC TRAPPC1 GADD45A TMEM259 SERBP1 STAM RPS7 FKBP1A EEF2 B4GALNT2 SURF4 STAM2 EIF3G DUT PAPOLA CIAO2B CCT3 TXNL1 ALDOA SLX1A KRIT1 UCHL5
Column: fmolb-10-1332872.nxml-TABLE_2-Genes

Paper: PMC10897730
